Paper: PMC12532041 (part 5 of 7)
Source: Rummagene, which extracts columns of genes from supplementary tables. Genes are given as human symbols even where the study used another organism, and not in the table's order.

Column: NIHMS2113445-supplement-8.xlsx-Table_S11_Cross_Species-Unnamed_51
Genes (1301): S100A11, CGAS, CEBPB, RAD51B, GRB10, ABI3, LZTFL1, HSPA1A, SPDL1, SETSIP, HSPA8, DNPH1, C1QBP, PRKAR2B, GCLM, SLC15A2, NCALD, CDC25B, MINPP1, ST3GAL6, FMC1, RPA2, ADK, CALM1, MEF2C, CSF2RB, PRIM2, CDK5RAP1, FIGNL1, ICAM4, SLF1, TCP11L1, ERP27, CENPA, PAICS, SYN3, CACNB2, ADGRL1, SMC6, SLC4A8, RFC5, LSM3, PGLS, SSRP1, FOSB, RPS20, CENPE, PKLR, HAUS5, KIF15, DCK, HMGN5, MTHFR, IMMP2L, ZIK1, MECOM, CIP2A, TULP3, POLR2F, DGKE, MEGF9, PLAUR, SRSF2, C8orf76, CLU, MGST3, AEN, NR3C2, KCNQ5, PMAIP1, SDHB, DYNLL2, CCT6A, ABCB10, TST, POLD1, CD28, MCM10, EMB, MLF1, DNAJA4, RRP1B, SMC2, FTSJ3, SOCS2, GALK1, TMEM14C, POLE3, SLC25A39, SNRPB, DTL, TXK, BARD1, SIRT5, NUDCD2, KLHL23, SRM, TIPARP, EZH2, PPA1, E2F2, RAD18, MYBL2, PRDX4, RAD50, CHCHD2, HSPA14, QDPR, CDC7, LSM12, SMYD3, PSMG2, RGS2, EGR3, GPLD1, MCM4, PSMD1, CBLL1, IRGM, CENPI, FUT7, NOP58, TCF19, ACY3, CD79A, SELP, WDHD1, SLC27A2, NCAPD2, CDK5RAP2, NELFE, IL17RA, NFYB, RRS1, PLXDC2, PITPNC1, TAF9, SPI1, GBP5, MRPL42, UCHL1, CLDN15, NET1, JUND, UNC119, PRKCB, CD44, HDGFL2, SLAMF1, GAS7, FGR, ODC1, ERCC6L, GRN, HACD4, AK2, NDE1, NEURL1B, EZR, GOT2, NUP107, CD22, ADGRE5, TMEM88, TMEM237, FCER2, CNTLN, STXBP4, HNF4A, CDCA7, NAP1L3, PRR11, ALDH1A1, CEBPD, PTPRC, JCHAIN, RIPOR2, SMC4, CDKN2C, BUB1, MTFR2, HMGB3, ITGAM, TSC22D1, SMIM24, NPC1, COX5B, DNA2, ZNF367, OPTN, IDI1, ARL11, ARRDC3, VRK1, TOPBP1, ADGRG3, TUBB4B, EEF1A1, RFC3, BLNK, S100A4, SYNE1, PIK3IP1, TCP1, HYOU1, DAP, CORO2A, ERMAP, DEK, DISC1, DNAJB11, POLD2, MOGS, SLC43A3, CLTC, PPP1R15A, NUF2, ARHGAP11A, SPINT1, HOXA7, PYCARD, GMNN, GPAT3, PDE10A, PLS3, NEK8, CHTF18, NMNAT3, TOP2A, CHLSN, LAPTM4B, PRKCH, FAM13A, NCAPG, SLC11A1, MYO1F, DUT, SLC2A1, ATP5ME, GATM, ITGA9, BMF, PRKCE, LXN, LRRC59, UBAC1, TIMELESS, ZNF503, TKT, NPM3, DPYSL3, SLC36A4, IDH3A, YBX3, ANAPC5, SATB1, POLE, CLSPN, GPAA1, CITED2, PDAP1, TEX30, PDE4B, TENT5A, CDK19, PSMC3IP, HSP90AA1, ENKD1, SPHK2, SDF2L1, MARCKSL1, TPX2, CENPV, MGST2, BTBD8, TIMM50, SPC25, NME1, SUPT16H, APEX1, MCPH1, ITGAX, CAMK1D, SOX4, PTGES3, C1GALT1, COXFA4, MGAT5, FXN, NCAPG2, SV2A, RUNX3, PHLDB2, DNAH12, CCNB2, HAUS1, RNF157, APPL1, CCL4, ADA, MAML3, PDCD4, MAGT1, CTNNAL1, CENPU, USP1, SELL, DOK2, PDE4D, CDK2AP1, MCM7, ZFP36, DBI, NKG7, LGALS3, ZC3H6, SASS6, PIM2, PAX5, BHLHE40, MSMO1, RYR3, HNRNPD, RPN1, HNRNPA2B1, CDCA2, NT5DC2, RBPMS2, SLC8A1, TMEM229B, FBL, ISG15, ZBTB20, CCR7, CSF1, TNF, TNFAIP2, GPR171, WRN, CD244, ID1, PDZK1IP1, ITGB2, ZBTB16, VIM, IL18R1, BACH2, S100A10, PBX1, CAST, GAPT, SLC25A37, MCM5, COL18A1, DAPP1, DAB2, ATP1B1, SLC43A1, PLEK, RHOBTB3, KLF4, EMP1, BTG2, SPRY1, NDRG2, DUSP6, MRPL18, PNO1, SPATA24, SENP1, HDGF, SELENOP, DSG2, IFIT3, CMPK2, CPA3, SOCS3, MALT1, TSPAN18, TMSB4Y, KLF9, IRF1, AP1S2, UHRF1, CELF2, HOXB2, DACH2, BZW2, LARP1B, SLC16A11, C1orf162, DENND4A, CIB2, WDR54, CDC6, RNASEH2B, NCAPH, PAN3, GPSM2, RBMXL1, PID1, AFF3, TESPA1, IQCB1, HSPE1, RNF168, NUBP1, DACH1, MAML2, FDPS, BST2, ITFG1, IER3, CD52, CDC42BPG, NAV1, PRDX1, PCNA, PRF1, UPP1, BCAP29, CAMK2N1, MAD2L1, MYL4, SLAMF6, S100A8, FNBP1, CCL3, CDC45, CD37, HMGCS1, MAPKAPK2, LSM6, RMI2, FABP5, ACSBG1, RFESD, TRIB2, PPP2R2B, RPL28, WDFY2, SNRPA1, MLLT3, MSH5, ASF1B, PADI4, KNTC1, HSP90B1, DUSP2, TXN, BEX1, OSER1, STAT1, CRELD2, KIF18A, NSD2, GSR, ATF7IP2, UTRN, AHNAK, HNRNPF, PRR5, STXBP5, SELENOH, NRF1, KIF2C, SLBP, CDCA5, ZBP1, CCR2, CCSER1, RASGEF1A, TUBA1C, SMC3, MDN1, CST7, CKS1B, CALR, OSGEP, ETV6, TNFSF13B, EMCN, SLC2A13, CD160, TFRC, CACYBP, ANK1, PLCL1, NFIA, SPARC, RALY, CEP290, RAP1GAP2, MGST1, CKAP2, TRPC1, EME1, MMP17, SMARCC1, TUBA1B, RBBP4, FANCA, CHCHD4, CHEK1, LAIR1, DNMT1, E2F3, RGCC, TUBB2A, HCST, HMMR, EPS8L2, GADD45B, TUBB, MIMS2, ORC1, RNF213, KIAA1328, LGALS1, FAM117A, ZEB2, POLA1, GIMAP7, FEN1, NUSAP1, CD74, TUBA1A, NSUN2, TOX, ALCAM, FRMD4B, LYN, POU2F2, DIAPH2, CEP162, G2E3, STIP1, FILIP1L, FAM241A, NEK2, EPCAM, GATA3, REEP4, RNASEH2A, GATA1, SAMHD1, GNG11, PTPRN, UCHL5, CDCA8, NRIP1, SGO2, PPP1CC, ISYNA1, CARHSP1, TIPE1, IL10RA, PSIP1, CUTA, CDK6, CSRP1, DBF4, CKAP2L, LIG1, KDELR2, NDUFAF4, MXD1, TUBA4A, E2F1, TRPC6, CAPG, NDUFAB1, ATP7B, CAVIN2, AGFG2, SH3PXD2A, TCF7L2, UBE2T, HEMGN, RPL8, CD4, TRAT1, GNL3, RBM38, HLF, AAAS, PPM1G, XPC, PPP1CA, MAP1A, NR4A1, HDAC9, TFDP1, FOSL2, ITGB7, HELLS, BLM, FSTL1, UBE2C, CENPH, GBP4, NOTCH1, MCM6, DHX40, SIVA1, MAF, RRM1, AUNIP, BIRC3, ZSWIM6, THRB, CCDC18, CDKN1C, SIDT1, SLFN13, CCNA2, CIITA, HNRNPA3, ZNF202, EVI2B, P2RY1, MAFF, EIF5AL1, PGAM1, HAT1, ZWILCH, RNASEH2C, THBD, P4HB, KLRB1, GTF3A, GFI1B, AURKA, AIMP2, PLOD2, ASPM, NHP2, COL14A1, PRELID3B, TTC13, IL1B, YWHAH, CD36, DLGAP5, HNRNPAB, MDK, MCRIP2, ORC2, CFD, BRCA2, SNRPD2, EXO1, GRAP2, IMPA2, NASP, MNS1, MIF, KDM6B, HSPA9, CTSS, NOP10, DCTPP1, FGL2, KLF3, GPATCH4, EVI2A, LYST, LY86, IGSF6, PSAP, GLRX, MASTL, WDR4, PPID, CTSB, KNL1, GSTM3, TSPAN33, CSF3R, SERPINB1, CASP8AP2, NOLC1, KIAA0753, GART, DUSP5, LTB, UBE2M, BASP1, PARP1, BAG2, NUP85, LMNB1, PDIA6, GPS1, RFC2, HSPA4L, ATM, SNCA, STMN1, IL6R, P2RY14, FAM111A, MCTP1, LAT2, ID2, NFKBIZ, MDFIC, PRKAR2A, PSMB10, GDF11, ENDOD1, HPF1, TFPI, ZFP36L1, KIFC1, SEL1L3, AIF1, BRCA1, SAT1, ANP32E, PTGS1, CDK4, COX5A, IL2RB, TXNIP, PLEKHA7, CENPM, NOP56, LCK, MRTO4, TNFRSF13C, ZCWPW1, SOX6, CD83, FKBP11, FZR1, MND1, SLC12A6, MIS18BP1, PLXNC1, BIN1, JAM2, CXCR4, NECAP2, PDIA3, CDC20, CLEC4A, MCM3, QPCT, FAM110A, GNB4, PKM, JUN, LIN9, IER2, EGR1, ANXA1, TIMP3, DAAM1, NFKBIA, ANGPT1, BLK, SLC26A2, EPDR1, TMEM108, KLF2, CYFIP2, RBBP7, TACC3, ARMC7, CYC1, CHRM3, FBXO5, DKC1, CELF4, AUTS2, MS4A3, FLT3, ERP29, RGS10, ADRB2, ERI1, ADGRL2, NEIL3, FCER1A, CCT3, ANKRD33B, MACC1, LDLRAD4, FNDC3B, MTHFD1, CLEC12A, SGK1, PLK2, ENDOG, HOPX, IRF7, HIRIP3, PTGER2, CDT1, SNRPD1, SNRPF, FHL2, RGS18, SERPINE2, CTSH, ITGA2B, TPI1, SERBP1, HBA2, PSMB8, LMNA, KCNRG, MPO, TMEM107, ZYX, LCP1, BCL11B, SYNE2, AGL, HEXIM1, PDZD4, CERS6, CD9, PLK4, SPON2, GLIPR1, IL12RB2, RAD54L, GYPC, HK2, NCEH1, SRSF3, HMGA2, CLEC11A, ARHGAP15, GP1BA, FECH, TTF2, CDC25A, FKBP4, HPRT1, DNAJC9, SIK3, CCDC34, CENPF, HIGD1A, TMEM109, MMS22L, DPH6, LIMA1, GINS2, UQCR10, WDR76, BRIP1, GAPDH, CARD11, ACTG1, RPA3, SAE1, ITGA4, RIF1, GATA2, TPM2, MCM2, CISD1, MRPL12, NUDT5, CD53, HINT1, NUCKS1, F2R, ATP5IF1, PARP14, GMPR, NDC80, BAZ1A, BTG1, ANKRD44, PARP8, LSM8, UTP14A, KLF6, NUCLEOLIN, ACP5, IFI44, MEF2A, CYCS, MZB1, MN1, BAZ1B, UBA7, BCL2A1, ELMO1, HJURP, ANXA5, HMGB2, CTR9, VPREB1, MSRB1, DBN1, CCNB1, CD48, CBX5, NCF1, MTA3, JPT1, DPP4, MYC, CCT8, SMIM1, AP3S1, CENPN, KCNH2, MELK, BICD1, IER5, CCRL2, KLF7, CENPQ, RPL14, PHB2, NMRAL1, IPCEF1, EBF1, WDR18, USP51, PRIM1, AOAH, SSTR2, UQCRQ, CD34, FYN, TCOF1, PGP, ANP32B, CD96, ETFB, RAP1B, PIM1, XRCC6, POLR2J3, CCDC152, ADAMTS1, ABCB1, CHAF1A, DDX21, IDH2, PFDN6, IER5L, CDCA4, EXOSC8, PPAT, ZMYND19, SLC3A2, ZDHHC14, TERF1, LDLR, BUB3, DSE, RUNX2, MXD3, SPINK2, SLC25A5, SUZ12, NDN, NBEA, CENPP, RUVBL2, HOXA9, UGCG, EIF4A1, SSR4, DSCC1, UNG, EGFL7, CCNE1, TMSB10, CTSG, PUS7, NSL1, SGO1, UQCC2, SELPLG, BCL2, METAP2, TIPE2, CKS2, PPP1R9A, KLHL13, ZNF462, DOCK10, HAUS4, PLAC8, CEP128, DYRK4, SERPINB8, RFC4, BIRC5, KIF20B, MRPL36, TUBG1, RAD21, IL4R, TGFBR3, MTHFD2, NCAPD3, CHKA, ATAD5, MANF, FOXM1, ATP8B4, UBE2E2, PCLAF, NABP1, CBX3, BORA, PTGS2, C4orf46, ITM2C, KLF1, SNRPD3, CKAP5, SPC24, ARHGAP29, GSPT1, UROD, PRDX2, TLN2, ARL6IP1, SRGN, CKAP4, MPL, REXO2, EMILIN2, EVL, RPS8, NUP37, EIF3A, PHGDH, PRMT1, TMEM51, ATP5MC3, HSPA5, CDCA3, GSN, OAT, ZFP36L2, ICAM1, CEP57, ARL5B, YDJC, CHCHD10, YBX1, FAM161A, FYB1, FOS, RAD51AP1, MKI67, CLCN4, LRMDA, UACA, TSC22D3, TECPR1, NANS, CHAF1B, FAM43A, TYMS, STXBP6, S100A6, BANF1, TENT5C, BLVRB, PHLDA1, TNFSF8, NR4A2, BANK1, UBE2S, MAP3K8, SLFN12, SLC18A2, LPAR6, CDC14A, ACER2, IRF8, MAGOH, LYAR, ALAD, TENM4, NEDD9, CX3CR1, CDV3, MRPL33, EIF5B, ZFPM1, TTLL7, HMBS, MSI2, SKA2, RASGRP2, HSP90AB1, SFXN1, DIAPH3, MAP4K1, PLD4, TMEM97, GIMAP4, HOXA10, COTL1, ATP5F1B, VSIR, RGS1, CDKN3, LSP1, CALN1, CXCL16, IPO5, SLC24A3, CD247, ATIC, AREG, FLI1, RECK, UBA2, KIF21A, BTBD9, UMPS, PRKDC, EIF1AD, AKT3, TK1, GPRIN3, RANGAP1, RBM3, FTH1, GYPE, VCAN, HSPH1, MFSD2B, REV3L, SYNGR1, KPNA2, RANBP1, SNU13, SLC14A1, SSR2, COX8A, TCF7, NXT1, PREX2, CORO1A, AURKB, PLA2G12A, NAA50, MYEF2, BCL2L11, FAM107B, LMO4, HES6, ATP1B3, OXCT1, BEX3, DYNLL1, LRR1, ATF3, DPY30, TPM4, LSM2, ZNF385A, HSBP1L1, NDUFAF2, NRM, ZNF605, TNFSF10, SHMT1, ANKLE1, RCC1, CEP55, ST8SIA4, ARAP2, TGFB1, SLFN5, FCRL1, GOLGA4, ARL4C, KLF5, PGK1, EHD3, RPA1, VAMP5, RPS27L, NAP1L1, LGR4, UNC93B1, SHMT2, RPS2, LTA4H, CHMP4C, EIF3B, KIF22, HOOK1, OAS3, PCNT, RNASE6, CENPK, HSPA4, KIAA1217, MYBL1, CYP51A1, TSPAN17, SLC40A1, DHFR, PA2G4, HASPIN, CDKN2D, EIF1AX, PECAM1, DNTT, ITGAL, PPIL1, DHRS13, NOC3L, SLC9A9, POC1A, MYH10, LBH, APOLD1, IFRD2, RAB27B, RFC1, TIPIN, RBBP8, EXOSC5, NUDC, ITGB3BP, TNFAIP3, CD84, ZRSR2, MMRN1, DUSP1, MNDA, RTKN2, FSCN1, KCNAB3, IGFBP7, MBOAT2, EPOR, PTMS, TYROBP, METTL1, JUNB, MILR1, LRRCC1, ALDH18A1, CD69, ACTB, BTLA, RHOB, PRSS57, NFKBID, CENPW, DNAJB1, S1PR1, CDK1, ENO1, CAVIN1, SLC45A3, BEX4, RFLNB, ME2, SKIL, ATAD3A, NSMCE1, MYBBP1A, ATF5, STK17B, OGFOD3, NPDC1, KIF11, SMAD7, CCNE2, SPAG5, CSGALNACT1, CD7, CD86, DERL3, SLC29A1, CCDC171, AGPAT5, FHIT, CHST15, GLRX5, PTP4A3, PPT2, PIDD1, C12orf75, GPR183, IL7R, ANGPTL6, ARLN, MARCKS

Column: NIHMS2113445-supplement-9.xlsx-Table_S13_Aging-Unnamed_25
Genes (2355): TSTD2, LY86, PYHIN1, MRPL52, CBX2, SPPL2A, ASGR2, GDE1, SLC25A17, TAF9, NCKIPSD, SLX9, CES4A, PIGT, PHGDH, RNF8, MMGT1, SMAD2, PECR, KIF14, GALNT14, DYNC2I1, UBXN2A, DYTN, DOCK8, OS9, DPH3, HEBP2, MYCN, ZCCHC3, CTBP2, CHIC2, MRRF, SWAP70, CALCOCO2, ANKRD10, CAMKK2, CCDC88C, DYNLT1, DEPDC1B, TGOLN2, ZNF106, RPIA, CCDC124, SLC12A2, GOLM2, CHCHD6, TRIM54, PPM1H, MSTO1, KAT6A, BST1, CASC3, GEMIN2, COQ10A, PFAS, SLC8A3, LMBR1L, PREP, ABCC4, DNAAF1, DGUOK, FICD, PDK4, CLDN15, ZNF32, EVI5, EIF4EBP1, RAC1, MGMT, ZNF223, PPP3CA, C5orf63, MPZL2, RRP1, MRPS14, CRYZL1, CCNF, ECT2, NOL12, JKAMP, EIF3J, IFI6, MDM4, BMAL2, GPATCH3, HCK, TRMT2B, WDR45B, PRTN3, OR2C3, TFAP4, SPTSSA, F2RL3, ZCCHC8, APOE, SMAP1, CLIC1, TGFB3, ESAM, GTF3A, SALL2, CLDN10, ITM2C, TMEM154, PCMTD2, PLCG2, CCT8, PSMC6, HUS1, ADGRG5, NFKBIL1, CAP1, ZNF660, AGO2, PSMB3, ZNG1B, RCL1, SPC25, XXYLT1, SAXO6, RPS29, TYW3, SAMD9L, EGLN3, FHIT, RNF138, SLC39A3, LMAN2, HOOK3, STX17, ELF2, SLC29A1, SHOC2, SPTBN2, LAP3, ACSL4, CHADL, SORT1, AQP3, TNRC6C, ZNF516, RHOA, SGF29, KDM3A, CALD1, TACO1, MTOR, PHF14, ANAPC13, AHCY, FAHD2B, TNFAIP6, ARL4A, CDIN1, CDCA4, PRTFDC1, TMEM45A, MLKL, ERMN, VCPKMT, PDHX, ACP6, HTATSF1, RAG2, SERGEF, TAF6, CIT, DIAPH3, WDR41, DNAJC15, FGGY, KMT5C, ASH1L, ERGIC1, RABGAP1, MLLT6, SYNGR3, FAM13B, ALG13, WDR48, CENPN, DHX40, HES1, PTGS1, DNAJA4, EXTL3, DSEL, EEF2KMT, TOP1MT, CDS1, DDX23, MEI4, CHD9, MRPL17, MRPS23, B3GALT6, FIGN, EIF6, CCT6B, PHYH, DPF2, SLC35B4, CLEC1B, PANX2, GATAD1, SHTN1, TMEM63A, APOA1, SLC25A10, WARS2, ZSCAN16, XPNPEP3, AKAP8L, RBM18, TNFAIP3, GFI1B, NCKAP5L, LONRF1, HOXB2, PLEKHH3, VTA1, TSEN54, DESI1, FCF1, PBX3, SP110, TTLL3, BOP1, ENSA, PANX1, TCAIM, NUDT15, MRPL14, CWC22, ESF1, TYMP, ASMTL, RASSF3, ZNF155, PACS1, RGS9, KHDC1L, FARSB, EMC7, GPAT3, KLF2, TERT, AGO1, PIGO, ICOS, CDKN1A, RAB10, ATP1A1, SUGCT, RBBP9, PHF23, USP38, ZNF383, SMAGP, TRIM7, PHF12, WDTC1, CREB3L4, SDSL, MAF1, EPB41L4A, R3HCC1, DDIT4, DHRS9, ZNF43, WDR54, ZMAT3, TOM1L2, OSCP1, TTC27, NDUFV1, SPPL2B, DOCK5, UBE2I, PRRC2A, CHMP4A, NAT14, SNAPC5, ZNF354C, TPD52L2, TAF4B, PIGZ, SLC31A2, PARG, DEDD, AKIRIN1, CNTROB, PHYKPL, ZCCHC24, ZNF385A, HIRIP3, HAUS5, CCDC61, NCBP2, ZSCAN18, CYB5R4, TTK, ZNF232, LYSET, C11orf24, NCOR1, SORBS3, POU2AF1, VCP, COX8A, TXNRD2, C17orf100, ZNF627, PITHD1, UBE2D4, TRIB3, PACSIN3, CYSTM1, HNMT, WRAP73, POLDIP3, MAPK12, TXNDC11, CCDC86, ZSCAN21, ATF4, RPP21, FBXO42, F2R, SNX30, NUBP2, HDAC5, EEF1A1, CCDC91, CNN2, ARL5A, PPAN, ERO1A, BTBD1, ZNF100, ANKMY2, RHOT1, C6orf136, ABO, ALDH5A1, NCOR2, CHIC1, LETM2, ELP3, SLC61A1, HOXA6, CLK4, SPRTN, KLHL31, FBXO30, COX14, METRNL, TSHZ1, YIPF5, G3BP1, CCDC171, LILRA5, CEP192, NCKAP1, CTH, ILK, PDCD10, ARF3, CHUK, CCDC106, RAB33A, EIF1AD, C16orf46, POC5, ATIC, TRDMT1, PRSS2, HMGN5, TPGS2, LAMTOR5, RGS1, CIC, RARRES1, FGFR1, ANXA11, CLC, CYYR1, ZNF701, GMCL1, FAM193A, CHAF1A, C6orf120, SYAP1, FBXO25, LRCH3, PSMB7, SERPINB9, CFAP97, ZNF805, KLHL6, PPIH, GAK, ZNF883, WDR27, ZNF761, IRF2, KLF11, NBPF26, PAIP2B, FAM53C, IP6K2, ELP2, SMC1B, PTP4A3, TAF12, STARD9, MECR, HMGCL, HBG1, BRCC3, XPO1, CARS2, ACTR1B, NEDD4L, TTC38, JAM2, RANGAP1, NDN, YWHAH, RANBP2, KHK, INHBA, BRIP1, TARBP1, ZNF136, TMEM42, INPP1, THEMIS2, MYCBPAP, EIF4A3, TAMALIN, CD99, FZR1, TFRC, MAP3K1, WDR36, DNAJC18, ARHGAP12, GOT2, KANSL1, NUDT6, ATXN7L3B, PLEKHG2, ZNF226, CEP97, OTUD5, MBD2, BST2, PMPCA, TFEC, ASF1B, WDR5, BCAN, MRPL16, ZNF474, ENG, RRS1, LMBRD2, MON1A, COL6A2, CDPF1, GPR27, ELANE, FKTN, ISOC1, RASSF6, HINT1, CXCR4, TIGD1, CLEC14A, HIGD1B, PICK1, SLC22A5, PINK1, HAUS1, CCM2, FAM110D, SLC16A5, PEG10, PADI2, FAF2, ATF1, NAA60, DUSP12, FRA10AC1, CSK, ABHD11, CCDC34, CCDC127, ZNF567, FAM161A, HDC, FEZ2, FASTKD2, SPATS2L, SNAPC3, C1orf21, RRP15, NDUFB2, PTGS2, MON2, OSGEPL1, PDP1, NMRK1, HPS4, VPS28, RBM38, HBM, ZNF706, RECK, PEBP1, MBNL1, EIF2B3, WDR83, XBP1, CPNE2, GIGYF2, PITRM1, CDCA3, BAALC, MRPL42, EMC1, SPG11, AP4M1, SLC16A9, RBSN, GABARAP, THUMPD1, METTL15, VASN, DCK, YPEL1, GAD1, ZYG11B, PMS2, SEC16A, SS18, CASS4, RBM48, AGBL5, AKR1C1, DDOST, PFDN5, KANSL2, GPRC5C, SPX, SLC25A37, COX16, TLE4, ACY3, CBFA2T2, FASTKD4, MEA1, ERLN, BRD1, IMPDH2, CTR9, ADAM15, THEM4, RAD23A, MYO18A, AHCTF1, PILRA, PATL1, CTNND1, BLTP2, SETD6, PHLDA3, RFESD, ARHGAP15, LASP1NB, LRRC49, CANT1, CDK2AP2, PGK1, MRPS34, FLOT1, VNN1, BCL7B, UBA2, TMEM218, SUPT4H1, FLVCR1, CRMP1, SLC4A1AP, CMTM3, GLYR1, WDR46, SLC27A4, MLF1, ZWINT, LEKR1, UCHL3, BACE1, RBL1, TMIGD2, AAMP, FER, ANKRD11, RGL4, PHACTR1, MANF, PFKL, LY6E, ITIH4, HYCC1, ZNF844, PEX11A, IL1R1, POLR1H, CBX3, MACROD1, SCD5, FOSL2, STYXL1, NR4A1, COX18, TXNL1, TMEM60, C1GALT1, TRAPPC11, GFM1, SNX6, CCRL2, CLASP1, HEATR6, NUDT9, RMDN3, CTSO, PTCRA, TMUB2, RTN4IP1, BCL7A, DNAJC12, MGST3, DUSP6, TRMT44, CYB5R1, COQ7, LSM1, AR, CCDC57, CALM2, SLC25A26, GINS3, AKT1S1, RAB4A, ZBTB40, CDCA2, SLC26A6, ACTL6A, NCOA1, LUZP1, UROS, TMEM79, ANKRD36B, CABP4, IGF2BP3, LANCL1, HSPBP1, BPHL, CIAO1, TRPT1, NRIP3, ZRANB1, C15orf61, ORAI3, ITGB1, GBA2, CSNK1A1, CSTF1, FES, MANSC1, TBCC, TRIM23, NUDT16L1, NBEAL2, NBPF20, PWP2, MLLT10, SART1, DPEP3, CYP1B1, RAB7B, PLXNB2, COX7A1, COPB2, DPY19L3, ARFIP2, FJX1, PDIK1L, CDK10, RPL22L1, KIF13A, SLC35G1, PRKRIP1, ASH2L, SH3RF1, ATP7B, PTCD3, MISO1, ADARB1, GPR176, COTL1, RAB35, INPP5J, SKP2, TUBGCP6, MFSD2B, ST6GALNAC1, S1PR1, PHF20, SNRPD1, FNBP1L, NCOA4, MZT2B, TMEM120A, SON, ZNF397, EGFL7, NEU1, KLHL5, NOG, TRRAP, PCDH9, AP3M1, SYT1, SKA2, CFP, CD163, FEN1, GRB2, PIK3CA, SDK2, FAH, TCOF1, MED11, PRR5, ING2, CEP152, LCN6, TMOD1, SDE2, IL17RE, MIEN1, ACAD10, METTL16, IRF3, SLC39A9, UBXN7, NXF1, ALG11, DDAH1, TPM1, TIMM9, NSUN2, GMPR, KIN, NAB1, CCR2, RTEL1, NCF1, MFN1, ANXA4, RAB11FIP3, PKLR, CERS2, POMT2, TTC28, AK2, DEF8, ABCF1, MPP2, RABAC1, TMEM259, ACBD4, HTRA2, GPBP1, EXOC7, ACYP1, FBXL22, BIVM, C3orf38, ZNF117, RPL7L1, OLA1, SH2B1, RAB9B, RAP1A, FOXRED2, PPP1R7, DHRS4L2, CYB561D2, TAOK3, AVIL, GXYLT2, ELF1, IFI27, MED12L, BUB1B, STK24, ETAA1, ZBTB41, PARP6, MXD3, DCAF4, EPS15L1, MIA3, WWC3, MYO10, SUGP2, MYDGF, MDP1, ZNF184, ZFAND6, ZNF407, BBC3, IRF9, MKKS, UBQLN4, RNGTT, MTHFS, FAM162A, THAP4, MSRB1, ANP32A, ZNF12, FKBP11, DUT, SNX32, DOCK10, EXOSC4, ITGA5, HID1, RGS14, CFH, SSTR2, RRP8, ZC3H12B, ATRX, RFXAP, ELP4, TSNAX, CYFIP1, EDN1, MS4A4A, GNPAT, DPY30, REPS1, MTPAP, RLN2, PAN3, CCDC122, DYNLRB2, UCK2, ITGA2B, FBXW2, RBMS1, HIPK2, PCCB, UBE2G1, SLC16A4, MMP2, LGALS12, ARMCX2, TFDP2, TSC22D2, COL5A1, PLK3, SCAP, MRPS5, AKAP10, HDHD3, S100A6, GLG1, GPALPP1, ITGB3, CD55, CWC25, SV2A, LYSMD3, PLCXD1, VCF1, PIEZO1, RETN, ARHGDIB, USP42, MAFF, DXO, ARMCX1, TNFSF10, MTO1, ZNF768, CMTM5, NDUFB10, MSX1, SPIB, NSMAF, TSPAN4, TMC7, CAPZA2, STAMBP, FGF23, NUDT1, ZNF431, SKIC8, NCF2, PSMA4, RAB2A, EPCAM, DNPEP, HOXA10, NAIP, DUS2, XKR5, CEBPE, AMACR, AXL, ST8SIA4, KCNK5, TSPO, POLR1D, ICAM4, MTM1, ICA1, NSMCE2, PLAU, ALAS2, NUSAP1, DFFA, SLC38A12, SLC25A6, IRF7, TMEM102, SERINC5, RIBC2, BAZ1B, TMEM186, TTC8, REXO2, NT5C3A, PIGP, RNF181, LRRC7, SLC39A4, DDX51, ARSK, MIER2, CHKA, STK25, ZSCAN26, MRPL2, USP10, TNFRSF1A, TRPC1, SPN, ANKRD33B, BAHCC1, MZT2A, FDXR, PTAR1, PNKP, WDR25, FBXO3, GYPC, TTC3, SLC9B2, CISH, ZNF626, RHD, USP16, ZNF420, MFSD8, SANBR, CTDSPL, GART, CD300C, SLC39A6, PLBD2, SLCO4A1, PXYLP1, PANK3, THAP5, DEMA1, COASY, ESR2, RPL37A, ABTB1, LSP1, RBM4, PLK2, AKR1B1, UQCC5, IFI44L, RNF146, C19orf25, TMOD2, PAF1, SSPN, CD37, KLHDC1, RRP1B, PTER, GIMAP7, DRC10, NDEL1, RSL24D1, ZNF800, IDI1, INO80E, DEK, CEACAM21, PPP1R10, NBPF15, KRT18, GRN, NUP62CL, NAA35, STOM, DYNC1LI2, ATF2, PFDN6, RAP1B, SND1, ZNF778, EPSTI1, ZER1, CORO7, GIGYF1, GCH1, CHST14, TPR, DCAF12, ZNF277, METTL14, RNF4, AP5B1, NDUFS3, FMR1, IFT52, TPRA1, FAM3C, ISCA1, URGCP, EIF4E2, SETD3, TSR2, VPREB1, CDC40, DYRK1B, KIAA0586, GLRX5, MBNL2, MGME1, SNX27, SUCO, KRR1, ATAT1, ANKIB1, SERPINB10, FKBP8, LYRM1, ZNF527, FGD4, VPS11, ATAD2B, RPS19BP1, DNAJC28, THAP11, CDC42BPB, GALNT10, CD79B, APOO, DENND4C, MED21, FNIP1, ACSM3, DDX6, TNFSF13B, SBDS, PLOD2, ROCK2, MGAT4A, NPY, IFIT1B, GPAA1, ERLEC1, ZNF208, PHF6, IWS1, PGM1, GLUD1, PNLDC1, PRPF19, PMPCB, ISG20L2, SRGN, LY6G5C, RAB3IL1, NKTR, TBC1D24, TMEM25, MBOAT1, FADS1, BSG, COBLL1, PHF3, SLC2A9, PARD6B, SDC2, TMEM160, RAD54L, ASTE1, SYNGR2, RING1, DDX60L, RPL36, LMAN2L, SPAG9, PDK1, MRPL19, SUPT5H, ARID4A, NUDCD1, P3H1, DLAT, BANP, CCDC59, AUP1, ZNF121, MTRF1L, MSH2, PURA, LRRN3, SRI, SPAG4, YTHDF3, CC2D2B, NIPSNAP3A, SLC44A4, DPP8, SLMAP, CACNA2D4, MECP2, MOSPD3, GEMIN6, MT1X, FHIP2B, FARP2, GGA2, LILRA1, EPHB1, LIG1, AKAP19, ATP2A3, MLLT3, CNOT4, TAX1BP3, MT1E, ECHDC2, TP73, DNAJB12, MBTPS2, TMTC4, DCAKD, NEIL2, CAMSAP1, RDH10, GRK4, MTFP1, ELP5, GLIPR1, U2AF2, GRAMD1B, PPP6R1, FLT3LG, MAP7D3, DMAP1, MYLK4, VAPB, PPP1R18, ZFY, SMIM13, ZBTB26, PLAA, DDX10, ITGA6, FKBP10, ISG15, RNASE3, PDZD2, CDCP1, MBLAC1, PGGT1B, MAP1A, MYCBP2, ABR, ZNF439, CSNK2A2, MBIP, EXOSC7, APH1B, ZFYVE27, PITPNM2, MAD2L1BP, SEC14L1, FBXW8, STK40, ZNF600, TMEM156, PPM1F, CCR9, TMEM38B, TOR2A, KIFC3, TRADD, GPI, CNOT2, BUB3, LRRC40, C12orf43, ZNF182, LIMCH1, MTF1, FXYD5, WDR17, DNM1, NFRKB, TRAPPC3, CLGN, SOX4, RPLP1, DTNBP1, FAM89B, FNBP1, CDKN1B, OSER1, MVK, POLE3, ABL1, TMED3, CNIH3, WWOX, FBXW4, WNK1, TGFBI, COQ2, COQ6, TIMM10B, POLRMT, MTIF2, ACKR1, GADD45G, RIC8A, VMA22, TCP1, RFNG, ACTMAP, SLC25A39, LZTFL1, TRMT10C, SLC36A4, RHBDD3, RAB11FIP1, MOB2, GSE1, PAAF1, CDKN2C, FBXO43, GABBR2, APBB1IP, CYP2E1, ZMAT5, RASGRP4, CHPT1, INPP5B, TSPYL2, TCF3, MDH2, ANGEL1, MS4A4E, PARVB, DDX55, DPYSL3, SCAF4, DSTYK, BKGD, HEATR1, BRAP, NDUFS8, ATP13A1, B3GNT9, SYNE3, DNM2, KIF22, AAGAB, ZSCAN1, FLCN, TRABD2A, PRPSAP1, PSMD11, NINJ2, ERI2, SAT1, NUDT8, B4GALT7, CCR7, ENDOD1, CNKSR3, ORC4, SLC2A4RG, CASP10, TRPS1, GON4L, TMEM263, OGG1, RAB29, NDRG1, BAMBI, LPIN2, CCDC77, UGP2, ARMC1, CFL1, UBTD2, RITA1, SEC61A2, PDPK1, PHF20L1, RELT, TYROBP, FGD6, NR1H3, WDR53, ZNF423, GDAP1, P2RY8, BMP2K, UBL7, RDX, ADAM23, TRABD, COCH, SNAP23, PGAP1, EIF2B5, CNBD2, EDEM3, STK32B, LYPD6B, FBXL6, STAT4, YAF2, MAST3, CH25H, POLE4, NEMF, IL18R1, ZNF703, DENR, SNF8, HMBS, C1orf53, FRAT1, HNRNPH1, DHX38, FBXO36, UGT3A2, ZNF337, KLHDC10, SPARC, SNX16, LYPLA2, CEP128, ARPC1A, SH3GL1, PLBD1, CTSG, NRN1, NICOL1, P2RY14, RET, IQCC, TSPAN14, IER5L, ARID1B, GLDC, PHC2, ZSCAN2, ACOT11, ROBO4, TMCO6, C10orf88, LRFN4, ERI3, NEIL1, SCAMP3, KLF6, METTL2A, RRP9, SCAMP2, MORN3, IL18, VPS4A, FUS, RBM12, ABHD12, TUBB2A, GMFG, MAP2K7, RPA3, NFIX, HIGD1A, SSH2, ZNF436, USF1, PUS10, AMPD2, EIF5, STMN3, RABGEF1, TXNIP, CUX1, ARFIP1, PDS5A, ZNF134, ACTN4, DIP2A, TM2D2, GHDC, ACAD11, INTS12, PRSS57, NPIPB5, ASF1A, DDX46, TGM2, ACAA2, TIMP1, METTL9, GCAT, IFI16, CRYBB2, ADPGK, MRPL22, MAPK9, OSBPL2, RABGAP1L, MEGF8, SMNDC1, SERPING1, ANXA2, PRDM8, GJB7, RIGI, MCFD2, TEX9, SRGAP1, EFEMP2, TIGIT, HACD4, STOML2, ZNF18, KCTD18, UNC13D, FST, STX10, ZFAND2A, PDZK1IP1, KIZ, CWC15, TGFBRAP1, HCST, CTSF, AP2B1, COX11, CACNB1, CERS6, CMTR2, NEK5, DPP7, CPNE1, MTMR14, LRP8, HERPUD1, TMEM107, MFSD11, CLEC4D, UHRF1, TRIM22, YIPF1, G0S2, ECE1, SNAPC4, OPA1, SLC2A1, LRRC17, PSEN1, MRPS9, MT1G, NHERF1, CASP8AP2, CBLL1, RASSF5, INTS4, RNF5, RALA, EMILIN1, FAR2, F13A1, MRPL50, CLSPN, MFAP2, PLP2, TIPE2, NUBP1, MAU2, CNN3, SUV39H1, ZNF280B, C11orf58, CRIPT, CSNK1D, SMYD2, MTCL2, C3orf70, POLA2, UPRT, MUL1, PDE6G, PRPF38B, MTMR3, SLC9A1, AATF, FSTL1, MGLL, RBBP5, NAE1, SLC2A3, USE1, MTA1, KCMF1, GPATCH1, RCBTB2, NAP1L5, TPI1, ZC3H13, NUS1, MAPKAPK2, WAS, ARG2, ELK4, CD109, ARL6IP1, UMPS, UBXN11, CEPT1, TMEM219, SENP1, ZSWIM8, ALDH18A1, CCDC51, ARHGAP17, RBX1, ERCC5, ERCC6L2, NRDE2, SREBF2, YIPF6, RGS12, RNF208, C2orf15, RTCB, OBSL1, ING3, SMC1A, GPX4, SMURF2, CITED4, GSK3B, GOT1, MAGEH1, CISD1, KIF3B, STIP1, PRELID3A, PDHA1, STUB1, NSDHL, PRMT6, RNF168, MAP3K11, TSPAN32, EPB42, VAV3, MRPL21, TDRD9, NOL11, VKORC1L1, PICALM, DNAJC17, TMEM205, STARD7, EXOC5, ABHD16A, CEP104, PRIM2, ETFDH, TMEM18, SULF2, SFXN3, STIM1, SLC33A1, CLYBL, ACP1, ECI2, METTL23, SMG1, TCTN3, EIF5A, TRIM25, IVNS1ABP, ABHD17B, FCN1, ZNF592, TSEN34, SLC22A16, ALDH2, PPP6C, DPPA4, OSCAR, RAD51C, TRAPPC12, KAT6B, CCL23, RAD51, CAD, PKIA, CHML, FUBP3, SHPRH, TMEM161B, GTF3C5, TMC8, SCARB2, PPM1J, FASN, CASP3, TEX264, PIGU, ZFAND2B, JMJD1C, CPTP, WDR3, TMEM209, SYNGAP1, STX6, EI24, ZG16B, ADIPOR2, MOB4, ATL3, TBL3, NCAPH, FKRP, EML4, LRRC34, STK38L, SMG9, CHMP5, RAB7A, KLF7, MED16, PSAT1, RABGGTB, CD34, KLK1, WDR13, NDUFV3, NRDC, UAP1, GNB4, CST3, SDR42E1, STK10, VASH2, CCNG1, RHCE, RAB22A, DDIAS, SYMPK, PCYT2, LMNA, RAD54L2, UBE2H, EEF1E1, UPF2, TNFRSF9, LSM7, CYSLTR1, GPRASP1, TOR1A, LUC7L, RANBP6, WDR33, DDX42, FGD5, FADS3, VMA12, HDLBP, MTA3, ADPRM, COX7A2L, BDNF, PXDN, ARRDC3, SYP, USPL1, ZDHHC2, MYO19, SMOX, CNPPD1, NR4A2, MNT, IFRD1, ZNF462, SNRNP200, SLC1A6, PPP2R5E, CTNNBIP1, OGFOD3, HACD1, ANKMY1, DNAJA2, NAA10, DCAF13, ZNF551, PEX6, TAF7L, ANKRD9, RARA, UBE2N, SLC35A1, KANSL1L, SCO1, GNA13, PI4KA, TXLNG, HSPA13, SOX6, CD22, KANK2, ZNHIT3, LSM3, ASNSD1, SAT2, ASB6, TMEM216, MTG2, GTPBP10, PRR15, POLB, RUNX1, OBSCN, PRR13, NSUN4, KIAA2013, ZNF267, TMEM214, TTI2, PRDX1, TSGA10, BRCA2, CARM1, IFITM3, TIMM23B, BCAS1, ALDH9A1, KXD1, INAFM2, CCDC28B, FNIP2, CYBRD1, EBAG9, USP32, SPINK4, CTC1, COA4, CCDC183, TNF, NLRP1, FKBPL, ZNF140, IL17RB, TMX2, C9orf43, SLC35B3, ETFB, KIAA0040, EIF5AL1, ZC3H3, APPL2, NMNAT1, DNAH14, PMS1, ZNF845, RASSF4, SNN, KLHDC3, RSRC2, RUVBL1, CCR6, ZNF426, IRX1, NMI, MKRN1, MTR, CBR1, GCC1, USP13, CCDC12, ZWILCH, LRIG2, DHRS7, NEK2, NFAT5, HRK, CHCHD5, HEBP1, SC5D, ITPRIP, SLC18A2, HK3, DDRGK1, SCT, IFNGR2, GNPTAB, OSBPL8, ZNF48, FAM76A, MIPEP, PRICKLE1, EEF1D, CFAP20, KCNA3, RNF167, POP7, JAK1, NINL, ARHGAP5, RPAIN, SQSTM1, RPP38, MAT2A, IFITM1, STT3A, MRPS33, ZNF76, DPP3, DYNLT2, CEP295, TNFRSF14, PRMT2IP, PHPT1, SIRT1, VILL, TMT1B, ZNF41, KANTR, ZNF334, SPRING1, TRMT1L, DYRK1A, CUL2, PRPSAP2, TMSB15B, LDHA, PCSK7, PRPF31, SPAG6, SDHC, SKAP1, SENP6, CEBPB, YWHAQ, PEG3, CLEC4E, TNFRSF13C, HPS5, CCNE2, TCHP, CLIC2, KIAA1549, CETN3, MTMR12, ADRA2A, ZNF146, TMEM63B, KLHL12, ZSCAN12, PPP1CA, ZNF460, RPS16, AP1S1, DHRS11, RDH11, UNC50, UBR3, SVOPL, CTTN, S100A4, DGAT2, PSTPIP2, PJA2, ARL13B, LRRC27, INHBB, MCM2, MND1, STXBP6, DPM1, SH3BP1, UBL4A, SCP2, COQ3, STEAP4, ENPP3, JTB, PEX14, USP8, ZNF292, SP4, GALNT6, PSMG3, PPP2R3C, RAB20, MORC1, YWHAG, HBQ1, USP6, FANCL, MAN1A2, DPYD, SPRY1, HMOX2, DUSP18, HNRNPUL1, ALDOA, SIGLEC6, HOPX, CCND3, AFG2A, DUSP22, NET1, NSUN3, PPP2R2C, LAMTOR2, CPSF4, ATL1, DICER1, GINS4, PHTF1, SEL1L3, EFHC2, MMS19, NFATC1, COIL, ALDH1B1, EXO5, N4BP2L1, TMEM17, RCOR1, EFNA3, KLF3, CLDND2, SLC25A19, DDX1, LAMC1, WDR35, ADM, COA5, PIK3AP1, DDX21, KCNRG, THOC6, PGM2, CHMP1B, NIFK, NGDN, ALG14, XPC, DSN1, B3GNT7, NTMT1, PLA2G4A, PARP4, COPS7B, CNOT3, RHBDD2, PTGER4, ZNF662, CXCL3, DCTN4, GLUL, USP45, PTPDC1, MDN1, ZNF503, ZC3H14, LASP1, CDKN2D, AKAP7, NTS, ARID1A, MUC12, SMARCAL1, TMEM14B, PATZ1, LMO4, CD247, BCDIN3D, PAPSS1, KBTBD3, PRKRA, DSCC1, UBAP1, RNASE2, RNF122, URI1, FN3K, GPR83, RCE1, PEX7, RERE, CHURC1, MPHOSPH10, SLC25A23, PER1, MELK, GALE, TASL, ZNF90, FAM117B, JAGN1, NEU4, MKRN2, METTL6, DACH1, HDAC4, CHCHD10, LETMD1, MED30, SBNO1, NT5DC2, TRAPPC2L, SERPINH1, TRIM2, NDUFA10, RAB3C, C5AR1, ALG2, TTC1, PPP1R14B, PPP1R12B, AAR2, PUS7L, POLR2J3, LZTS2, PKM, INTS6, HAUS4, ANXA7, LDB1, SLC16A7, HEXIM2, ERI1, TRAM2, SEC31A, RPL3, FRY, RPL18A, EIF2S1, CHRNE, NLRC3, VNN2, LRCH2, GNG10, UACA, FAM43A, DDX3X, ROBO3, CHLSN, SNX20, BMP3, DNTTIP1, NRG2, DNAJC24, MBD5, CHD2, MRPL43, RFX3, NEU3, UBAP2, UBE2A, EMC6, SRM, ZNF655, PPOX, PSMD3, THNSL1, NOXA1, QKI, ZNF512, NHLRC3, PLVAP, MTERF2, EMC9, RECQL, CBR4, LRRC8D, MAP3K7, ZNF721, VAMP3, BECN1, ABLIM1, TTC9C, ARPC1B, MNS1, GMPR2, TRMT5, FPGS, GGPS1, BPGM, AGL, ELL2, BUD13, TOMM20L, CACNB2, TTC12, TCP11L2, AHSP, C1D, EML2, USP5, GNB1L, ARPP21, RNF26, ABCC5, COMTD1, LGALS3BP, ZNF682, CISD2, IFT54, PDE5A, RALBP1, SAV1, SDF2, HIC2, GATA2, RNPEP, TRAPPC13, SRD5A3, PABPN1, NUP160, APOL6, PKMYT1, GNG5, INF2, NAMPT, HPGDS, CEP135, SLC45A3, YTHDC2, CDH6, SGPP1, ZBTB16, CA8, NKAPL, NACA, BABAM1, PILRB, FBXO11, STXBP4, ROCK1, ATPAF1, KIR3DL2, NUDT3, DYRK3, CHCHD4, B4GAT1, GLRX2, TYW1B, TRAPPC9, ASPHD2, ATAD3C, ARL6IP6, MIS18BP1, LYRM4, RDH14, CIB2, ALYREF, ANGPTL6, CLOCK, CACTIN, CEP43, MPV17, DTWD1, ERF, GCA, SNUPN, SPCS1, NMU, PPIL2, ID1, ADCY4, UNC5B, SSR3, NRSN2, GPM6B, RAB11B, MAP2K5, ARHGAP19, DDX54, CRISPLD1, ZNF619, CLEC7A, DDB2, BIRC6, PDE4DIP, YKT6, CAMK2G, ZKSCAN1, MXD4, B2M, AP5Z1, COMMD5, ATF5, TMEM138, ZNF622, MLYCD, EXOC4, CTDP1, KCTD2, TMEM97, RNF215, MICAL2, CAPRIN2, AP3S2, RPL39L, CYB5D2, IGBP1, CPNE8, MDC1, COL6A5, ZNF850, PPT1, GGA1, TSC1, ZNF169, GADD45GIP1, ARHGAP11B, SMPD3, HTR1F, ERCC2, EVI2B, WIZ, BZW2, GNAZ, HM13, AP2A1, SERPINE1, CDKN2AIP, RSPH1, LGALS1, CAST, KLF4, ARMC5, TBC1D32, PHOSPHO2, ANKRD50, ACTR6, PTGER3, MGRN1, IFI27L2, AKIRIN2, FKBP7, VRK1, TAPBP, TAGAP, TSN, UROD, CDK9, CD164, GIT2, CD47, TNS2, SLC25A11, TXNL4A, HACL1, CLEC2D, S100P, KRABD1, CELF1, ORMDL2, PNPLA8, HYCC2, BDP1, PHC1, RNF10, RAD9A, SART3, TREM1, IL33R, IL3RA, SERPINI1, ARHGAP31, FKBP2, SLC9A6, AVP, PACS2, WIPF3, RELA, SSX2IP, CCDC22, ANKLE1, TMEM126A, GFOD1, ARHGAP4, PSIP1, BEX1, CXCR3, KLHDC2, CCT4, EPN1, ULK2, ZNF124, DCAF6, PUSL1, CARNMT1, PADI4, COPS8, LEMD2, FIGNL1, UBE2G2
